Paper: PMC9829750
Gene lists read by software from the paper's tables and supplementary files (Rummagene). Names were converted to human gene symbols, whatever the organism studied; row order is not kept.

Column: 41598_2022_24940_MOESM12_ESM.xlsx-TableS6-Associated_gene
Caption: showed decreased or increased methylation in at least 10 of 14 patients (Supplementary Table **S6**)  Supplementary Information 12
Genes (231): ISL1, ZNF827, FRMD3, FAM13A, TNR, DPP6, ZNF423, FAM151B, PARVB, SFSWAP, ITPR1, OR6V1, SHISA6, OR51M1, TMEM91, PHC2, MGAM, RAB38, TAFA1, LHX8, HTR5A, NTM, DCBLD1, PLEKHB1, ATG16L2, OR9A2, HPS4, LCE3C, IGF1R, SPRR2G, ZNF536, RGS6, OR1B1, GOLGA3, SYT14, TRHR, URB1, PIP5K1B, SEPTIN9, PRDM13, SSTR4, ASTN1, NXPH1, DHCR24, NRG2, TRAK1, LGALS14, MECOM, TMEM51, EEIG1, CNR2, MYO7A, ANKRD23, TSPAN10, DCC, PTP4A1, KEL, GDF15, ITGB7, KCNJ6, DENND2B, BIRC7, TAS2R38, POMT2, ZNF735, VSTM2A, TNXB, SLC1A6, ABCC2, CDH12, NPAP1, SEC31B, PRKAG2, ADAMTS2, KCNIP4, CDH13, TRIM63, TH, MSANTD3, CLIP4, RASGRF1, TRPV5, KCNA4, ECM1, CNTNAP2, SOFU1, NEFM, CDH22, OR52R1, CLCN7, PRAME, CTSK, LYSET, NAV1, GPNMB, PAX6, POLR2F, PLEC, TAMALIN, SOX10, CHRNA6, KIF2B, CDH11, NCEH1, RAB11FIP3, TOX3, G6PC3, HOXA4, RBFOX3, KCNQ3, VAT1L, SEPHS2, RGS12, SIM2, RAB17, CAPN3, CELF4, CPSF4L, SCAND3, CA1, NES, CDH8, PDE3A, TBC1D16, SPEF2, VWA3B, CDIN1, PTPRN2, FAM171A2, CDK5R1, GRIN2A, KANK1, MACROD2, EDNRB, RNF135, DAPK1, IL36G, OR51B4, WNT16, SSH1, ZSCAN1, ZNF667, OR6B1, SPATS1, ZIC4, ZMAT4, RNH1, DUSP6, ZBTB46, GPSM1, ZNF875, PPFIBP1, MTMR7, MAGEL2, CKB, CCDC88C, TMEM79, TMED10, OR4E2, TCF7L2, TBX2, ADAM12, ADAMTS18, CSNK1E, CACNA2D3, C11orf91, CPEB4, KCNC1, HIP1, PAGE1, RUFY1, JAK3, ADCY9, TBR1, OR51F2, NCOR2, SORCS2, ACOT7, RPP25, MMP14, EXOC3L2, RAP1GAP2, WSCD1, CASP14, UACA, OR51D1, ITPR2, FAM169A, TRPM1, SCN3B, ETV6, ABL1, NPTN, MBP, OR2T11, WBP1L, LHFPL2, EIF4B, SGK1, SYTL1, MLANA, DSCAML1, RBFOX1, ARID3A, HYDIN, PRKCA, CACNG8, CCDC57, CDH18, DYSF, TMEM196, CCRL2, TTLL4, CHST11, GPRC5D, KCNT1, PCGF3, C1orf94, RGS7, ZNF362, TJP1, CCDC9B, RAI1, HIVEP3, MYT1L, DPT, TBC1D7, S100A16, GRIN1, BMP4, PTPRJ

Column: 41598_2022_24940_MOESM16_ESM.xlsx-TableS10-Ensembl_Gene_ID; 41598_2022_24940_MOESM16_ESM.xlsx-TableS10-Associated_Gene_Name
Caption: of our cohort were available for a systematic evaluation of 13 genes (Supplementary Table **S10**)  Supplementary Information 16
Genes (13): IGF1R, TNXB, EIF4B, PRKCA, GDF15, BMP4, CACNA2D3, DUSP6, JAK3, MECOM, TNR, RASGRF1, SGK1

Column: 41598_2022_Article_24940.nxml--Gene
Caption: literature search to summarize potential functions and connections to cancer and other diseases (Table **2**)  Top differentially methylated signaling pathway genes distinguishing intra- from extracranial metastasesTNXBPRKCABMP4DUSP6SGK1ITGB7EIF4BG6PC3CACNA2D3CACNG8RASGRF1GDF15IGF1RMECOMTNRJAK3LRTM1
Genes (17): TNXB, TNR, LRTM1, DUSP6, IGF1R, CACNA2D3, CACNG8, MECOM, BMP4, ITGB7, SGK1, GDF15, RASGRF1, EIF4B, JAK3, G6PC3, PRKCA

Column: 41598_2022_24940_MOESM14_ESM.xlsx-TableS8-Gene
Caption: and primary melanoma cell lines were shared with our methylome data set (Supplementary Table **S8**)  Supplementary Information 14
Genes (1236): GPR61, IRAG1, TNS2, CYP2W1, BMP10, ITGAL, CMC1, AVP, RPS9, STEAP3, CRACDL, WHRN, SCNN1D, PSMA7, PDE4B, ITGB2, CEACAM1, TMEM161A, ZNF222, SLITRK2, LRRC23, CXCR2, LEMD1, POP7, MRGPRE, MBD3, DNAH5, BLTP3B, STRA8, LRP5, SRPK1, STAR, PPP1R14C, PLXNA4, ATP2A1, BRF1, TRIM54, ACAN, NHS, RGL1, ANK1, NOB1, PDZD8, FUOM, TXNRD2, MAP7, WNT5A, ARHGAP23, OAS1, CLCN7, RORC, ACVRL1, CETP, GRXCR2, FNDC3B, AEN, CNGB1, NUTM2A, AGBL1, KLF15, PRRC2A, FKBPL, KCNMB3, FOXD4L5, PCCA, RPS4X, ERBB4, JARID2, SNN, IFT140, CPEB1, PARVG, SLA2, GCHFR, AKR7A3, DIAPH1, FOXN3, OR10Q1, GDE1, KHDC3L, ADGRV1, ZFTRAF1, LGI3, ALDH4A1, CCL19, DIP2C, COL15A1, ASPH, ZNF354A, FATE1, GAGE10, ROR1, KIAA1217, TBXAS1, TDRD10, C1orf226, TSPAN14, EHMT2, NIBAN3, COL11A2, HIVEP3, MGAT1, CCDC81, PDE6B, RGS9, KCNK17, SLC29A3, CSNK2B, SERPINB6, CCDC144A, GALNT2, GH2, PACRG, FER1L6, SLC25A47, SNPH, HLCS, HAPLN4, PLA2G4F, NEDD4, COLEC11, TBC1D16, NKAIN1, CPEB3, GUCY2D, S100A8, ULBP2, FAM167B, SLC45A1, PCDH12, METTL26, NAT8, IGDCC4, PDLIM1, PRSS48, KRABD3, ZNF485, FOXP1, CSK, PRLH, IGF2BP1, RTN4IP1, FAM124B, ARHGAP20, OTUD6A, PNPLA7, HCN3, KHDC1L, KCNK15, ODF4, CYFIP1, LDHD, CASKIN2, METRNL, DCTN2, OR2F2, DENND3, MYO18B, ARID3C, LTA, ZBTB46, ADH1C, DCTN4, TSSC4, OGFOD3, MAFK, NKAIN3, CDH4, USP11, C2CD4C, B3GALNT1, CD37, CCDC6, BDKRB1, EHBP1L1, PLXDC1, HIC1, BUD13, EPS8L1, ADAM8, LRATD2, RNF144A, MLKL, TTYH3, SPINT3, WNT4, KEAP1, OXT, ZNF771, CSE1L, ZNF763, TMEM174, RGS22, MATN3, ZC3H12D, MIDEAS, ISG20L2, TLN2, CLNK, ARHGEF3, HTR4, ASIC2, JSRP1, VWDE, KRT33A, GLRA3, SP140, PATL1, IGF2R, TSGA13, ERICH1, CASP4, MAGEB1, NTMT2, GRM6, VNN2, ACTMAP, TGM2, DNAJB1, TEX19, CDH1, ADGRE2, SLC13A4, CLDN2, RALGDS, COXFA4L2, TPRX1, CPXM2, RIMS4, KIF13B, GRM3, CHAT, MDP1, CLINT1, SELENOM, FGF1, LRP8, EXOC3, ADAMTS7, NHERF4, DNER, RAB38, PAGE3, ADAMTSL5, ABL1, ADHFE1, PRXL2A, HYDIN, RBP4, UNC5B, SQSTM1, GGCT, EMP1, MOBP, ADAMTS8, CA1, STX7, AQP1, ARFGAP1, EPPIN, FBXL16, DENND1C, GRAMD2B, KCNIP1, RHBDL2, IYD, MUC12, IL25, PGR, GDF2, PAQR7, TMEM26, RPH3AL, LAPTM4B, HS6ST1, ANKRD11, DPF3, MYLK2, KIF3A, F11R, ACVR1C, FBN3, PSMB8, CFAP70, AMER3, AGRN, KAT6B, SRRM3, FST, OTULINL, CDC6, OAZ3, TJP3, CDYL, QRICH2, PGBDF, VARS2, CCK, STK17A, CBFA2T3, SYT7, RIN2, KLF1, ERC2, RASD2, SNX24, MT1G, NLRP7, SPATA31H1, SAPCD2, ZNF844, UPK2, AHDC1, KLF8, PLCH2, SCRN1, CYP4X1, ZNF219, SEZ6L2, RRAD, ACOT11, SSH1, CPNE5, BAALC, SLC41A1, NR0B2, TNNC2, KRTAP3-2, ASB18, DPP10, EFNA5, PGLYRP3, LMO7, FOXJ3, CA14, IGFALS, MAPK8IP3, NPDC1, GATAD2A, BCR, CYP2D7, ARL2, POMT2, VAC14, BCL6, KRAS, FHL2, CSMD2, RUFY4, SOCS5, CHCHD6, CCDC71, PITPNM2, RSBN1, CDH26, CPQ, CRELD1, COQ7, RARG, SPACA6, IL20RB, PRX, RAD9A, DNAJC7, SLC6A2, RFX4, CHRM1, FOXS1, SRD5A2, ZNF213, POPDC1, CSDC2, FHAD1, DDAH1, LRIT3, UGGT1, PILRA, PDXP, ZNF541, CRB2, AGAP1, KIRREL3, CSRP1, PRUNE1, MYOZ1, RPS18, SLC9A4, SNX7, PNMA5, CLMN, MN1, FOXI2, PSG8, C1R, TAF4, TFAP2B, UQCC4, IGF2BP2, MYO16, SMAD6, APOC1, CYP21A2, OR8S1, GHRH, TMEM91, PSG9, PSD3, XAB2, UBR5, SLCO2A1, IGFBP7, CDC42EP2, P2RY6, EVX2, PRRX2, CUL4B, HELZ2, DPEP2, SH3PXD2A, COMT, RHEX, STAC3, MUC2, VWA7, GRID2IP, PLCXD3, PAPLN, VPS13D, COMP, QSOX1, RBM33, L1TD1, MS4A10, RAMAC, LIPF, NTN4, RBP5, REM2, NRP2, NDRG1, CACNA1E, EVL, KRT1, CLYBL, SLC2A11, MBNL2, PRPH2, TRPM5, GATA4, HSPBP1, SMG9, PDK2, MPP4, CYTH1, MORN1, RCVRN, RAP1GAP2, MARCHF8, MAB21L4, MGLL, LRRC15, UBC, SEZ6, SHC4, HOMER3, PRKCA, TSPOAP1, SPI1, DCBLD1, SLC25A34, EXOC4, HOXB2, SSR3, ANKRD24, JAM2, MGMT, CLEC10A, TUFT1, SVIL, PPP1R18, SEPTIN4, OTULIN, CANT1, CLEC18C, ZNF438, SH2B2, BRD2, IFT20, CWH43, RP1L1, CLEC5A, CD40, ARRB1, IL33R, ERAS, WIZ, PARD3, MRGPRX4, TBCEL, TUB, DPRX, CNFN, TPTE, C19orf18, CORO2A, ARHGEF10L, DNAJC27, ANAPC7, ITGA3, FRMPD2, SCAP, TAL1, WRAP73, PHLDB2, FAM107B, CYB561, SNED1, ITGB4, CASQ1, GLP1R, TTLL10, SCHIP1, DIXDC1, CAMKMT, PKLR, SHANK3, TFDP1, PSORS1C1, EZR, CDH12, ARHGAP27, NKX2-6, TMEM52, ZNF546, LOX, E2F1, RARA, KRTAP5-8, CYBRD1, GARIN4, NEK1, ZNF157, AK8, ATP10B, CSNK1D, CLDN10, HMHB1, RFC3, IGF1, RPP25, PRRX1, SFTA2, CCDC70, KLC3, COL6A3, IL16, TENT5B, CELA2B, RSU1, DLG4, TSPAN18, HK2, TNF, GRIN2A, MCL1, PPP3CB, OR10H1, UBXN6, PPP1CC, CABP1, VAX2, GGT5, PTPRF, STIM1, TMPRSS5, ZNF492, GSTA2, RASA3, IGDCC3, MTAP, ATP6V1G1, SLC25A18, LMCD1, TMEM72, TMED7-TICAM2, SPMIP9, AUTS2, GRIPAP1, CCNE1, MRPS2, PHETA1, MRAP2, TRAPPC9, UNC5A, IGF2BP3, PTPRN2, GTF2H4, FAM3D, NUAK1, TBCD, AGO2, SIM1, PHOX2A, KCNC4, LPIN1, PATE1, FDX1, MICA, PACS2, MITF, ARHGAP45, GAL3ST4, TBX2, SLC7A14, CENPM, ITGA9, ZNF17, SCGB1A1, PLCB2, COA7, KCNK12, TNP2, FCGBP, PIK3R5, GDF10, MARCHF10, RPL26L1, ZC3H14, CTRB2, LDLRAD3, FARSA, SYNPO, PTPRE, SIRPG, SPATC1, HBP1, PDZD2, C12orf56, CRH, HSPB7, SLC12A8, PTK7, NOL10, EXD3, APOC2, ZNF680, DLG2, ANTXR1, LRATD1, AP2A1, ZNF710, POU3F4, IFT38, ZNF697, ZNF429, TENT5C, RSPO1, STK10, C1orf216, NOTCH2, TENM1, SP9, CACNG6, CYP27B1, RBFOX3, PRKAG2, UNC93B1, DDO, ASAP3, VIP, JAK3, FAT3, PGLYRP2, MAN1C1, TULP4, PRDM15, ARRB2, FLNC, MYOT, NRBP2, SPATS1, PSG1, DAO, TEAD1, MAMDC2, ETV2, CIMIP4, PIP5K1A, EXTL3, DNAJC3, SMURF1, RADIL, GCM2, PTPRG, CHID1, SINHCAF, PYCR1, KIF26B, RAD51B, TBC1D9, TEKT5, TP53INP2, BRS3, CD247, TACC2, RYR2, SCARF1, NMRK2, ADGRA3, FEV, OR2G2, SLC8B1, CD74, OR5AC2, WNT8A, ZNF836, BATF3, XKR6, MYO9B, RPL8, WNT9A, CLDN5, EPPK1, LCA5L, NEFH, QPCT, AHNAK2, CRLF1, SLC6A19, KHDC1, ZNF878, WFDC5, CEP135, TBC1D1, CAPN12, VWA5B1, NCOR2, WFIKKN2, DOCK3, SLC1A7, ZSWIM4, ZEB2, CRIM1, MAGEB10, FAM20C, ZNF775, RNF26, SESN2, PGA3, SLC5A5, ETS2, CALML3, ZDHHC8, CCNB3, MAGEA6, TGM4, CD163, SEPTIN7, AKR1B15, PRSS53, ALOX15, CBX7, EPHA5, AOC3, TMEM131, TLDC2, AKT3, TRAPPC10, A4GNT, ZNF331, PAQR5, BBS1, LCP2, OTOP3, DEFB124, ECE2, PC, CD9, ARHGEF12, NBEAL2, TMEM248, PSTPIP1, EXOC3L1, PIM3, MCRIP2, ZNF709, IRGC, GAS2L2, F2, MAG, IL22, PRKCZ, TPPP, PXN, RPL22L1, CCND3, NFYB, CATSPER1, PODXL2, ST6GAL2, PHYHIP, DLX2, CLEC4C, ATP11A, POTEA, GUCA1B, ABTB2, ADGRG3, NPC1L1, RPP21, SNCG, IFITM1, C1orf53, F3, CACNA1B, BMP2K, LY6K, ERN1, PCBP2, DAP, SLC4A1, LEP, MIGA2, PSG4, MCF2L2, GUCA1A, NAT1, PDRG1, LHPP, CXCR1, GLT1D1, MUC4, CDK3, NBPF3, HS3ST1, S1PR5, FMNL2, NDUFS2, INPP5A, PEX19, PRDM6, RAB40B, JPH2, EEIG1, TNS1, CYP11B1, KIAA1614, GARIN2, TENM2, RASL10A, PATE3, ARHGEF10, DST, SLIT3, CCDC12, CHLSN, IL10RB, MICB, NCAPG2, HIP1R, SDK2, TTBK1, MYOD1, CCRL2, LDLRAD2, AFAP1, ALDH3B1, SOCS3, ITPR3, EPHX1, ADAM33, LBH, NPR1, RPTOR, PRSS12, LAMA2, ACAP3, MAP3K11, HSPA12B, VAV3, PDE4DIP, AGXT2, CLCNKB, KALRN, PRKAR2B, MOG, CEBPE, COL23A1, SRMS, KRT76, TRIM69, TEKT4, TOR4A, RELL1, INF2, PALLD, VWA3B, PTGER3, ARHGEF28, PEX14, PARG, FFAR4, SYT17, USP35, TMEM217, KNDC1, SLC35A3, ATP7B, GEMIN6, CLEC17A, CX3CR1, CDH24, SORCS2, YJEFN3, CHL1, CAMK2A, RHCE, SLC11A2, MCCD1, FAM170A, ACOXL, CD2BP2, EIF4E3, BEST4, CES4A, XDH, CT47B1, SPN, CSHL1, TEX101, GALM, SPATS2L, UBA2, PHACTR3, DOCK1, LHX2, ICAM4, ZFHX3, SLC2A14, FOXO1, GCK, CMIP, PDCD6, NPTX1, SIM2, ZFP41, CASP8, KCNQ1, SSBP4, KRT71, KLHL30, SLC44A4, LRRC4C, LOXHD1, DCUN1D1, TADA2B, ZNF599, REC8, FOXK2, SOST, DIPK2B, FKBP6, SLC52A1, FAM43A, MORC1, COL9A2, LPO, PRSS38, PCNX2, PYCR2, PTGDS, AP2B1, PANX3, FGFRL1, CTNND2, AMDHD2, IL37, BRINP3, ANGPT4, TMEM45A, SNORC, ZFAT, SGPP2, RASSF1, SRA1, ATF6B, POU5F1B, PLSCR1, GAPDHS, RPL32, R3HDM2, SLC25A41, DNAH11, BRSK2, METTL25B, SKIC2, FAM107A, KLHL26, PTCRA, MAP10, MAP3K10, DMTN, ZBTB16, PATJ, SLC9C2, SOX5, CFAP100, CDH23, IDO2, PSG6, MOGAT3, DCLK2, TSHB, HIF3A, LVRN, MACROD1, PRSS27, TLE3, HAP1, CHRM2, ST3GAL3, DNAI3, PRM3, TMBIM6, MYG1, PAF1, PTGER4, GPSM3, MUC21, DNMT3B, GASK1A, VWA1, MSTO1, TACR2, NCOA2, CABLES1, TTLL11, UHRF1, PEPD, NAV1, TACR1, OR2S2, CLEC2L, IMPDH1, GABBR1, SLC39A9, PDE2A, NEK6, MPST, SCD, MAGI3, COX4I2, CACNA2D3, TRIM29, TRIM39, NALCN, CCL22, TJP2, VARS1, EEF1G, CA13, NEUROD2, FGFBP2, PTH2, ALPI, PCARE, COL13A1, TMC1, VN1R2, TSEN2, TAP1, FSHB, AGK, ADCYAP1R1, MRTFA, PCDH17, SF3A2, HLF, OR9Q2, TERB2, NXPH1, PXDNL, SLC6A14, HCCS, TSPAN9, CDH18, ANKRD23, SLC4A5, PHEX, LCE3A, TPO, IVL, OR7D2, CARMIL2, TLE4, RPL23, SPSB4, VIRMA, RAET1G, COL5A2, GRB10, KPNA4, STK4, ARHGAP9, PITPNC1, TMEM175, FAM47B, ANKRD13D, PDE4A, AMPD1, EPHB1, KLF12, DRD1, PATE2, SLC17A5, PAGE2, GPR20, MUSK, S100A12, KLRG2, MYO1C, CD300LG, CXCR5, GKN2, GAS7, BMP2, ALK, CUX1, DUSP26, IFRD2, ADGRB1, STEAP1, BAHCC1, ST3GAL6, PRPF39, PSG3, SLC6A16, POMC, EHD3, MMP23B, MPP7, GALR3, ARHGAP24, KCNH4, MCAT, ELSPBP1, SIGIRR, ALDH1L1, SHB, POLDIP3, POLR2J, HDIP1, RHOBTB2, AMOTL1, CCDC17, RAB43, RUNX3, ABLIM1, L3MBTL1, CRACD, SCGB3A1, FGF14, GHRHR, ZSCAN12, SUSD4, MARCHF2, SIT1, FLT4, LST1, CCDC154, ALDH1B1, GNG7, C6orf47, RET, CCDC184, POU2AF1, TCF7, ITIH4, ARHGEF17, FCER2, HS3ST3B1, ZNF605, CLIC6, ADH5, IQCF2, IGF1R, MYO7A, NR2E3, MAD1L1, RNPEPL1, BLOC1S4, EYA4, SNX8, SBNO2, SLC29A4, NSUN4, XPA, RFTN2, PANK2, EPB42, DNAH8, PACC1, TRMT44, TRANK1, PCSK4, HDAC4, TNXB, DOCK4, INPP4B, TBXA2R, GNMT, FANK1, RNF41, NOTO, BCL2L10, CYGB, C2, CENPT, TFF3, C1QTNF4, TAFA1, IGFBP5, PIP5K1C, RPS16, CNR2, CHRM4, PDE6G, MAGEA4, ADAM11, NDUFB10, OBSCN, LUZP1, TADA3, LINGO4, SH3BP5, MIB1

Column: 41598_2022_24940_MOESM15_ESM.xlsx-TableS9-Gene
Caption: had been identified to distinguish metastatic from primary matched melanoma cell lines (Supplementary Table **S9**)  Supplementary Information 15
Genes (21): APOB, WNT5A, PDZD7, TRRAP, NHS, HOXD11, DNMT1, ESRRG, FGFR2, NRXN2, EGFR, CCR6, PITPNM2, MTMR12, SLC22A23, ROBO2, SIPA1, PPP4R3C, TECR, TAGLN3, ADAP1
